Paper: PMC11450332
Source: Rummagene, which extracts columns of genes from supplementary tables. Genes are given as human symbols even where the study used another organism, and not in the table's order.

Column: Table1.docx-0-Gene
Genes (8): ADIPOQ, FTO, INSIG2, LEP, LEPR, MC4R, PCSK1, PPARG
